Paper: PMC9441041
Source: Rummagene, which extracts columns of genes from supplementary tables. Genes are given as human symbols even where the study used another organism, and not in the table's order.

Column: 12967_2022_3595_MOESM4_ESM.xlsx-Sheet1-ID
Caption: First, utilizing the circMINE database, we predicted the miRNAs targeted by hsa_circ_0089761 and hsa_circ_0089763 [**4**]  Additional file 4: Supplementary Table. 1 The 2000 mRNAs Targeted by 26 miRNAs in miRNet Database
Genes (1973): DNAJC10, PSAT1, SMIM13, POMGNT1, MEAK7, SEMA3E, EPCIP, TTF2, DSN1, DYNC1LI1, NKX3-2, SND1, H2BC5, FCMR, IP6K1, APBB3, DIPK1C, HYPK, PROX1, PIGO, STOML1, TEF, TAPBP, LIPG, PDE7A, SLFN12, U2AF2, FAM221B, SNAPC3, RBM41, LAIR1, CNNM4, PTAFR, ZNF470, SRSF1, NUFIP2, KCTD10, LDLRAD4, SLC28A1, MRI1, PRR15L, PPP1CB, NBEA, RABIF, KSR2, MRPS30, KCNB1, TP53, CCDC93, SLC5A12, SZRD1, TET3, CLPTM1L, ABHD18, ST3GAL6, OAF, ZNF500, SHISAL1, SNAI2, PIP4K2B, MGST3, PIP4K2C, ZNF488, USP3, TMEM245, CHD4, NUP50, ORMDL2, MOB4, ZNF79, NPAS3, ARL6IP6, SMARCC2, EMC10, IKZF2, WBP11, GOLGA7B, TRIB1, SRP9, LARP4B, ESR2, ZNF614, ZNF200, KLHL25, SMOC1, BTBD7, MTF1, SYT5, GSTO2, PRMT7, DENND5B, MRO, MFAP5, GPAT4, PIGP, GTPBP4, FANCD2, HIF1AN, LONRF2, GMEB2, NPRL3, EGLN1, RREB1, PJA2, GTPBP3, ACADL, PURB, TPCN2, PCNT, DST, RORA, TRIP11, CHCHD5, FEM1C, MEX3A, RECK, PHLPP1, RAB14, STC2, RUSF1, ZBTB39, GCC1, SPATA13, RBM23, ZMIZ2, SLC10A7, SETD1A, GLDN, SMG7, FER, SGO1, DPP9, OIP5, PHLDA3, TNS1, SORBS3, MORF4L1, STX1B, MRPS15, HBEGF, PFKFB3, IFTAP, IGF2BP1, GUK1, STC1, RPS6KA3, ULK2, RPS6, PXDC1, ZDHHC22, UCHL5, TNFSF15, NDNF, KDELR1, GJB1, CSE1L, RPRD2, LENG9, ZNF385A, NRGN, SLC44A1, TOB2, TLN1, FAM110B, RANBP2, F2RL1, MCTP1, GDE1, HTR7, ERN1, ZNF138, SMAD4, SYDE2, MRE11, PYCR1, GPR75-ASB3, APP, RASGEF1B, UEVLD, ERBB2, ZDHHC5, HLCS, PHF21B, BCL2L15, ATL3, ZNF638, RPL7L1, SP9, SMAD3, TSC22D2, KRI1, TARBP2, HRH4, SMURF2, MTFR1L, THOC2, DCTN5, CBL, STUM, LONRF3, MFSD11, HOXB3, MFN2, TM9SF4, ZRANB1, UBL5, IFT56, PEX13, TAF8, LY6K, ERGIC1, CHRDL1, PTGS1, ZNF136, REL, FRMPD4, EIF4A1, SLC7A5, ENPP1, SPIB, ARHGAP9, NSUN4, PSMB2, GRID1, TRUB1, TTC4, SLC33A1, MCU, PLCXD3, CTDNEP1, FGFR1OP2, FLYWCH2, UNC13A, CA12, TBX2, TMEM109, ZNF865, NNT, PKDREJ, JMY, HMGN3, RPL18A, FAM229B, PEX5L, DYNC1I2, TTLL11, PXMP4, KDM3B, HLA-DQA1, KPNA1, GOLGA1, ABHD15, ABCA12, NUP42, OBI1, PLK1, FBLIM1, FIGN, CCNQ, RSL24D1, MAML3, NPAS1, RNF146, CREBRF, VCAM1, LMNB2, MDM2, PGAP4, RESF1, TNFSF8, RPS4X, HRK, RAB10, EPDR1, MTF2, FOXB1, SC5D, USH1G, FNBP1L, SLCO1B3, MAP3K2, EPHB1, RS1, ORMDL3, E2F3, SLCO3A1, MYO5A, PLCG1, HACD4, GRHL1, SFT2D2, TMED3, NAV1, CYP27C1, MOCOS, SEMA4D, RRM2, TRIM33, HILPDA, APBA1, HCN2, RABGAP1L, AKR7A2, IDS, RCOR1, NFYA, KCNK10, ZNF18, PGM2L1, LRCH3, HTR1F, L2HGDH, INO80D, ANKRD46, MITF, BCL10, SPA17, ZBTB10, GIGYF1, GRID2IP, ZNF618, FSCN1, CREBL2, KDM6B, DPYSL2, PLXNA2, COL5A3, CAV1, CYB5A, ZYG11B, CDC42EP1, MSL1, ATP2B3, LMNB1, ZNF460, FAM9C, STAMBPL1, SMAD2, SNAP29, EID1, HHLA2, HOXA3, RIMOC1, BMPR1A, RXRA, SLC29A1, SEMA6B, NAA15, TGIF2, SPIN3, HOOK3, BHLHE22, GABRB1, FBRS, EMCN, ADPRH, ECE1, HMGB1, PYGO1, TM4SF20, CHAC1, LRTM1, AGTRAP, EEIG2, FOXL1, RAP2A, TAL2, JAZF1, LGALSL, SCIMP, SAMD9L, SAMD4A, LPCAT3, ATP2B1, FFAR4, WDR45B, XIAP, KLF3, CEPT1, ORAI2, C1orf50, SHANK2, NT5DC3, FBXW7, ZNF708, FAM13A, NUDT9, AMD1, RTL6, PLEKHS1, NRBF2, ARL11, PHETA2, RFC5, TLNRD1, TRAFD1, SLC43A3, ATP5MF-PTCD1, ZNF800, ZNF705A, KIAA1549, CD96, RAB11FIP2, TM4SF5, TARDBP, PHB2, DUSP22, ZNF354B, QSOX1, UFD1, SLC26A9, DVL3, MIX23, KHDC4, NDUFA7, SART3, CAMK2N1, OSBPL10, ZNF649, IGSF3, ACAP2, LGR5, KBTBD7, GRAMD1B, SLC35A2, FGF1, UMPS, SREK1, MTAP, RGS6, SCUBE3, ZNF844, KLHL7, FAHD1, RSPO1, SCAI, XRRA1, LFNG, RBBP6, THBS2, ITGA5, EDN1, SLC22A1, ATP11A, TIGAR, RBM33, CANT1, VN1R1, UBXN11, RPS6KA5, SLC22A17, THBS1, SEC63, SLC12A5, SCOC, PDRG1, PHF12, SLC2A1, CXXC5, SLC39A11, ST6GAL2, NFATC3, TAS2R4, PPIG, URM1, FKRP, UTP4, ZNF644, ANKRD11, SAMD5, CAPN13, RSBN1, SRRM4, IL1RAPL1, GABRG2, EPM2AIP1, SLC22A6, FZD6, SMC2, SLC30A1, SYT4, RAB33B, FAXC, CLMP, GFPT1, NODAL, GABPB2, PDLIM5, ONECUT1, KMT2B, C8orf82, NHLRC2, NPY4R, KLK2, SURF4, PACS2, PHF7, ELP2, TEAD1, ICOSLG, FOXJ3, MACO1, GSN, SEC61A2, DHFR2, SPNS1, RUSC2, FSTL3, PHAF1, VAV3, TRIM66, SMYD1, TAX1BP1, RSL1D1, TRIM39, PCDH17, EZH2, RAB5IF, LRRC27, KCNJ1, TENT4B, WNT9A, SRCAP, DCLK3, IFNAR1, MRPL37, RUNX1, PHF19, FAM185A, RAB19, ARPC1B, IER3IP1, ZNF454, NUP35, CORO7, PTGIS, PSME3, SUCLG2, IFNLR1, KIFC3, MPRIP, H3-3B, PHOX2B, SEMA6D, GJB7, HOXA10, BIRC5, SNTG1, NUP98, DEGS1, SMIM12, TNFRSF21, PHF3, DOK6, IFRD2, TIMM10, TRPV2, TMEM151B, PFKM, EBAG9, FYTTD1, BTG1, OCIAD2, GAPVD1, PEAK1, HOMER2, MVB12B, AAK1, SPATA2, RTL8C, PTMA, FOCAD, ENOX1, PPP1R12C, PPP1R3G, TNRC6C, MEAF6, SIX4, TIGIT, CBX6, GAN, YY2, PRRC2B, DCAF5, SCO1, CCDC30, ZNF850, SRSF2, DDI2, ABI2, WASL, GABPB1, LACTB, SRARP, AMZ1, C15orf40, NUDT5, LIN28B, FDFT1, LZTFL1, PRKCB, TMX4, GPR55, WDR3, YIPF6, RCAN3, BTBD3, SELENOI, NPM1, SLC35F6, PLXDC2, C3orf38, TRAM2, ST3GAL1, IPMK, VPS4A, TMED10, ABCG8, ANKRD62, SLC1A2, H2AC12, SAMD8, HHIPL1, PPP1R3E, CAMSAP1, AP1G1, TIMM8A, KMT2D, CACNB2, RAB8A, FXR1, KPNA2, LYRM7, UHMK1, HERC5, GPR26, CCR2, SLC35D1, CACNG8, APOL6, FPR1, KLHL9, NECAB3, CIAO2A, WASF2, HMGN2, MAF, MLXIP, TOMM20, USF3, PAK3, MFSD12, DOHH, SH2D5, LHFPL3, ASIC4, ZC2HC1C, CFAP418, CISD1, NOLC1, RRP36, NDUFV3, OSTM1, C6orf89, METTL1, KIAA0040, CDCA4, KPNA6, GBF1, GPR37L1, STK11, ONECUT3, GRAMD2B, DUSP18, TMEM179, SS18, TMOD3, BAK1, EMX2, PPP1R3D, GSR, RNF115, AMDHD2, PLD6, KLHDC8B, SYNJ2BP, TRAF1, RSPH4A, NKTR, CBY1, CDK6, MOB1B, SKP1, PI4K2B, CHST15, TRUB2, HDHD2, PEBP1, MDFI, ALDH1A2, OLA1, CLEC2D, TERF2, SFMBT2, GPR146, DVL1, RNF150, PDPK1, SIX3, APOA5, ASS1, ALDH4A1, ITGAL, ELAVL3, CALCOCO2, SOD2, PDE6A, ENTREP3, EIF2B5, RPL24, YWHAG, ZNFX1, DIP2C, ATXN3L, ITPA, NPEPPS, TOGARAM2, POTED, TNFRSF13C, FAM204A, MT1A, CACNA1E, GOLGA4, CEP15, TMEM100, SHOX, IQSEC1, DCAF7, TTC33, ZNF431, FAM13C, NEBL, VASP, IRGQ, KRABD4, BNIP3L, PARM1, ZSCAN25, CAMK4, C3orf62, MAP3K5, ZNF207, SLIT1, PTPN14, NDUFAF6, PAN2, TPD52L2, ELK4, FGF2, PALM2AKAP2, MELK, FPR2, YTHDF1, CMIP, ANTXR2, SOX5, ENTHD1, APOB, SLC16A1, SRF, RBM27, CD59, ZNF831, EAF1, ENDOD1, H1-0, POLL, BTG2, RRAD, VPS52, PIN1, ADM, STT3A, CCP110, KLF2, HSD3B7, AREL1, PTPRC, SPRED2, CRAMP1, LRFN1, HDGF, HEPHL1, RRAS2, RPS9, NONO, GABRA1, GLIPR1L2, ZSCAN16, UBE2D4, DHX33, ZNF704, HOXD4, SLAMF1, PEX3, NPLOC4, AMOTL2, KLHL20, HIC2, P2RY11, GPSM2, DEFB107A, MRPL51, FCRL4, STK38, OPTN, ZNF626, MAP4K5, NKX6-3, ZNF225, POLR3F, CYTIP, PPP4R2, BHLHE40, C6orf47, ZFP69B, RAB11FIP1, MIS18A, YWHAH, SHOX2, RBMS2, TMEM106B, OSBPL1A, PTPRF, RAP2B, VASH1, IMPG1, PPIP5K2, SLC25A17, ZNF554, LUZP1, DDR2, ARF6, ISLR2, FREM1, PTPN11, FAM20B, TFIP11, PSG4, POLR1A, TFAP2A, MCUR1, ATG9A, SERPINC1, PTP4A1, CELF1, MYC, ZBTB18, ENPP5, SLC6A20, MGAT5, AP1S2, LANCL3, ETV3, MBD2, STX4, DNAJB13, ZNF236, KCNA7, EHD3, SCD, GTF3C4, VMP1, FRMD6, ARPP19, MCTS1, ZNF703, PRKAB1, ZNF266, FAM193A, FOXK1, GNAZ, CD68, PKIA, ZNF724, NTMT1, FCSK, JKAMP, GID4, STON2, ZNF367, STXBP2, GLUL, DAAM1, FAAP24, PLXNA3, KBTBD6, NCBP3, CMBL, TPD52L3, IGDCC3, NARS1, ZNF529, PHF20, PLA2G2C, CELF2, TNK2, MN1, RAB1A, BCAT1, POF1B, SLC35A5, MIEF2, SH3TC2, VLDLR, GTPBP10, ZC3H12C, CYLD, CCDC9B, GOSR1, PRDM4, RDH10, PRRG4, UBA6, ZNF512B, MED24, CLDN1, NGDN, ZNF48, WIPI2, FAM110A, GLIS3, KLHL15, DPY19L1, ADD1, MAN2A2, HMGA1, VEGFA, TNFSF14, ATF6B, DEFB107B, KCNJ6, CYB561D1, TMOD2, IL5RA, PATZ1, OLR1, RETSAT, TRAF3, MAPK1, RGP1, LSAMP, MYO10, TMEM68, FAM13B, DTHD1, OR1L8, CDC42EP4, MMP2, VHL, HAS2, LGMN, SAMHD1, UBAP2L, RAB13, AS3MT, ZMAT1, PIK3C2B, YAE1, SZT2, TMEM79, SLC7A14, TBC1D22B, PGD, NEXMIF, CYSLTR2, GOLPH3, NR3C1, NSL1, CPEB2, PSMC2, LRATD1, WDR13, PPIC, HNRNPC, P2RY2, AMMECR1L, CD101, SPTA1, QKI, SIK1, PTCD3, RAD51, TMA16, TMEM181, CCDC125, TLK2, CD82, BTLA, NLGN1, SLC30A6, GPRIN2, GNAT1, LIPC, TENM4, HSPA4L, SUSD1, MCL1, PDE12, C4orf36, SYPL1, PKHD1L1, TAOK1, AGO2, TMEM74B, SNRPB, IFFO2, ZHX1, TNPO2, CADPS2, PIP4P2, FCF1, SRPX2, SERTAD4, PNPLA6, SACK1F, NUDT16, GRIN2B, NSD1, CTDSPL2, MRPS27, RPL35, ADAMTS5, CEP162, PPM1K, UBE2A, HINFP, CLCN6, SRCIN1, EEF2, ACKR5, CD226, CCNG1, CXCR2, KIAA0232, LHX5, ARL6IP1, WDR17, LYRM4, TBL2, PLEKHG4B, PRKAR2A, EDEM3, ZNF281, CD2AP, OTUB2, TRIM27, BACH1, CREBBP, BTK, GATAD2B, ZNF669, KLF9, LNPEP, JAKMIP2, SH3BP5L, TIMCC, NEGR1, OTUD4, RPS27, CCDC85C, PNMA5, TGOLN2, RPTN, TFDP2, ARL5C, MAK16, EMC7, SELPLG, PPIL3, LRRC47, ZNF318, ZBED1, TERT, MLF2, NCS1, FOXE1, VPREB1, TUBAL3, AIPL1, PDE1B, MYOCD, ZNF556, ARHGEF39, EPHA4, PYCR3, SURF6, GTF2A1, SIGLEC10, CMTM6, TGFB2, FCHO2, IPO9, PURA, SRM, HAUS2, GPC5, ZNF324B, ERBB3, ADK, FAM199X, SPRING1, HNRNPL, RAB39B, LCOR, C1orf21, GTF2H5, RPF2, MASTL, ADAM33, FOXN3, EXOC5, NUDT3, DNAJB6, RAD18, CNOT6, CNKSR2, ZFP64, INTS7, PRKX, BCAS4, PRRC1, SRSF10, HCFC2, ANKRD40, FOXH1, GNPNAT1, DERL2, FSTL1, C3orf18, E2F7, CAPN6, DEFB105B, PPARGC1A, TDRD1, ASB3, TMEM170B, RNF157, BDKRB2, SUGT1, QTMAN, DUSP2, FABP7, FAM167B, UGT2B28, RCAN2, ZNF101, TMEM138, HOXD9, CCND2, PDCL, LIF, ABL2, MED28, SPTLC2, OTUD7A, FBXL19, IGF2, SLC25A46, DYM, POTEM, WAC, ZNF791, HNRNPA2B1, AOPEP, CTIF, CRISPLD2, TLE3, MIMS2, TMEM119, IFT38, IRF2BP2, PBOV1, FSIP2, SHISA2, ABHD2, PTCD1, ZSWIM1, PAQR8, PLCG2, CACNB1, EBF1, ZSWIM9, MED4, CENPN, MORF4L2, PTPRG, MON1B, CLN8, KCTD21, FANCA, PRKCD, SRP14, CDC5L, KIF3A, SMCR8, NINJ1, PHF8, NFYB, XRCC2, CSNK2A1, STRN, AK2, ADAMTS1, LRATD2, ATP5F1A, SULT1B1, CCDC169, SGK3, HINT1, LAMA4, RTP4, ZNF394, VAT1, SLC38A1, TXNL4A, IPO11, ZNF525, RTL10, KLHL21, MBNL1, HEYL, ADARB2, SLITRK4, METTL21A, HMGCLL1, KCNK5, BRIX1, ZNF483, AMER1, SETX, RNF152, EFHB, SREK1IP1, SPIC, ANAPC1, RNF39, TBC1D25, METTL24, TECPR2, C8orf44-SGK3, COPS7B, PBRM1, ARF1, MKX, ATP7A, LTAP1, HSP90AA1, GM2A, QPRT, TCF7L2, LHFPL2, RAB9B, DNAJA1, PABPN1, SLC40A1, ZBTB34, BLMH, TNFRSF10D, STAT3, PTGR3, BACE2, CYP2B6, LMX1A, ATP2B4, MYADM, HEBP2, SLC2A5, MACROD2, EFNB1, ARL9, IBA57, ZNF212, ZBTB16, SLC35B1, GUCA1B, MAPKBP1, COX19, ELOVL5, KIAA1958, ATP5MC3, EIF5, RPL13A, DHCR24, ZNF148, ZNF562, KRAS, NIPAL1, CDK2, CERT1, TM4SF19, PDE4DIP, AKR1D1, YDJC, KCNN3, GPC4, SLC39A1, UBXN2A, ZNF774, TMEM127, U2SURP, ELK1, POFUT1, RNF128, TRIOBP, ST6GALNAC3, HYCC2, DNAJA4, PIP5K1C, CLOCK, NUDT21, C1orf210, ANKFY1, MOSMO, CPSF6, ST8SIA3, HNRNPK, NPHP1, CDKN1A, SERTAD2, SLC25A42, ZMYM2, KCNJ12, ATP6V0E1, SH3RF2, FAM8A1, RSF1, HES2, ZNF519, DCAF17, MAP3K9, SMYD5, GDNF, STS, SRSF3, ZNF550, SLC30A3, MACC1, NAPEPLD, UBE2K, SH2B3, GALNT10, POLR3D, PTPN12, STAG2, MCFD2, PIGR, ZMAT3, SCGB2A2, ARHGEF37, QSOX2, NLGN4X, PRNP, CBLN2, KANSL1, WDFY2, SLC4A1, BRD7, TMEM192, HOXA13, ARID3A, GNPTAB, ESM1, KPNB1, CNNM3, SMIM18, ZNF660, MED18, AK3, MAT2A, EXTL3, F2, DDIT4, PRKAG1, CCR4, R3HDM4, KCNIP3, ZNF567, NRAS, ATCAY, LTB4R2, PAX5, LIMA1, ELOVL4, WASF3, CYP2A7, CCDC90B, HSPE1-MOB4, SPART, LMX1B, KLF7, DPY19L4, SMARCAD1, GPRASP1, CNKSR3, API5, STAC2, GABRA4, TMEM170A, ZNF449, SVOP, SCRN1, SLC71A1, PTPRE, CFL2, SNRNP35, NSFL1C, MDM4, FOXK2, HIPK1, ACER3, FBXL18, TSKU, FCHSD1, DPYSL5, ZDHHC7, KIF21A, SLC43A1, RSRC2, MID1, SKIDA1, RBMS3, TENM3, SLC25A37, EPHX2, ATP9A, JUN, MICB, MEF2D, SHISA9, HOXA9, RBM48, CCDC171, TLCD2, SIX6, SNX9, ZBTB21, ITM2B, RPS27A, CALHM5, PRAMEF1, STX12, MKNK2, NCAM2, SLC1A1, MARVELD1, RBPJ, DDX21, CELSR2, IFI44L, FXN, ZNF678, LYRM2, TRIM35, FRK, MYO1F, CLIC5, GPS1, BBS5, ENAH, ARSK, PER1, CD55, POU5F1B, SRSF7, SOX4, CTC1, AHCY, HMBOX1, IL12B, GPR75, PIK3C2A, HUNK, MRS2, LMAN1, RALGAPA1, ZBTB7A, ITGB1, AMER3, FZD9, FHL2, DHTKD1, GAS1, AACS, PSMB5, RANGAP1, ATG7, KRT32, RND2, VPS37A, ACTN2, NEDD9, SPOP, AKR7L, POU5F1, PRY, STK4, SLC35H1, MRPL30, IGDCC4, GATAD2A, ZNF736, MTMR9, ANKRD18A, ZNF675, LCLAT1, GRIK3, SLC16A6, AGO3, SOWAHC, RAB31, NOL10, MKLN1, ILF3, DRC5, C15orf61, STEAP4, MIA3, SESTD1, DSE, DMTF1, TAF7, MDN1, TOR1AIP1, MTX3, SLC27A1, SLC35E4, ZNF34, ZNF785, CRKL, CWC25, ACBD7, PAFAH1B1, EIF2B2, BCL2L2-PABPN1, ATF5, TEX261, ARRB1, ZNF37A, PRY2, PDP2, DCAF8, SKIL, TLR6, G6PC1, NTRK3, FJX1, HMGA2, HPS4, TMX3, CRY2, ANTXR1, EXOC7, PTP4A2, INTS3, SNAP47, ASCC1, KAT6A, ZNRF3, POLR3G, RNF19B, MCAM, SLC39A9, PARD6B, GPRC5A, DNPEP, OPN5, CSGALNACT1, CDK16, PTGDR2, ZNF286A, ZSCAN29, PPP6R1, MTA3, RAB43, VANGL2, PELI3, ATXN3, FLNB, MAVS, CCDC149, GAB2, FADS1, WAPL, DDX3X, ZNF699, ENSA, MAPK8IP3, RAD50, TNFAIP3, EIF2A, ANKRD13A, FOXN2, IL36R, CLEC4E, CDC14B, ZCCHC24, FEM1A, TMPRSS4, SHB, NDUFAF7, GPR107, ZNF107, STYK1, XKR4, MSH3, CCDC152, IPO7, NRIP2, YTHDC1, NKAPD1, CD2BP2, ERCC1, MRTFB, RAB11FIP5, CAVIN1, SPECC1, KIAA1143, HIVEP3, SLC1A5, PCGF6, WEE1, GEM, GARIN1A, CTU1, PCGF3, SH3PXD2A, PANK1, B4GALT6, MIEF1, YPEL1, WDR37, CD84, CELSR3, SRFBP1, PAOX, CDK9, POC5, POTEG, PAG1, CLTC, MRPL34, PYGO2, ACSL6, HOXB6, POU2F3, RPL10A, WFDC6, LDHD, SP2, LRRC57, SRD5A1, SLC31A1, TBX15, HSD17B12, STK40, SERINC3, PITPNM3, SIGLEC14, TMEM97, KANSL3, RABGEF1, TXK, GPR45, ZBTB8B, KRTAP4-9, SLC5A2, MECP2, B3GALT5, SCYL3, UNC119B, GLRA2, RNF168, HS3ST3B1, IP6K2, RBX1, LARP1, ARID1A, METTL16, SP1, ARIH1, FBXO31, SIT1, KCNK12, TBX18, HS3ST1, RACGAP1, LDLR, CCDC134, ANGPTL3, SPIRE2, TXLNB, RDH11, BCORL1, C8A, GATA6, COL23A1, TFRC, ABCC5, YY1, ASAP2, FBXO47, JPH3, EIF1AX, CREB1, MTG1, ARHGEF26, ARSL, GCDH, TXNIP, SAR1A, FBXO21, PDLIM3, MRM3, GFRA1, HLA-DOB, SAE1, TESK2, ZNF169, NEUROD1, YTHDF3, UBE4B, SEC14L6, GABRB3, TXNRD3, SMARCE1, CNNM2, MAZ, DDX6, LIN54, RGMB, LMBR1L, CD200, ZNF195, SREBF1, TXLNG, BUB1, VEZF1, BTN3A2, FRS2, CACNA1A, PRKRIP1, DDX19A, RAB30, IL5, CACFD1, GSTCD, SPTSSA, RABGAP1, SIX1, ISCU, TMEM45B, AIFM2, PKN2, TLCD5, PEA15, DTWD2, CELF4, DSTYK, WSCD2, PAFAH1B2, TOR1B, SESN3, SELENON, LRRC8B, PMAIP1, TM4SF1, POLM, ANGPTL7, AGMAT, AHCYL2, CAPN7, KCTD11, SIGLEC9, FLVCR1, ZNF780A, POLDIP3, SORD, RAI1, POU2F1, ARGLU1, BCL11B, FAM169A, MFSD6, JAML, ASB16, TGFBR3, DUSP10, FASLG, CCR5, RGS5, ZNF134, ALG1, EPHA6, RIPOR2, SMAD6, HFM1, JMJD1C, BEND6, PLEKHM2, ARFGEF3, RMND5A, KLHL5, CCS, SCML2, CXCL5, SNX2, CTSV, ANKRD65, CSNK1G2, EIF2S3, TAS2R30, ELOF1, YWHAZ, PPM1A, NOTCH2, BARD1, WDR5, NRF1, PPM1L, THRB, G3BP2, HUWE1, TIMM50, CAMK2G, POP4, SIK2, CEP70, MAFK, TNS3, BBS9, RHOB, ARL4C, TCEAL4, BCL2L11, ZNF607, GNG12, TRAPPC3L, PLEKHA2, MED21, GIPC1, PPM1F, CCDC81, SAR1B, GORASP1, IDE, GLTP, CEP57, SYNGR1, BRMS1L, POFUT2, CABLES1, ABHD5, HNRNPA3, MYLK3, SGTB, MAT1A, TRAF7, SLAIN2, EGLN3, A1CF, ABCF3, PANK3, DKK3, INKA2, CAPN15, ZKSCAN8, SLC6A8, UBD, IFIT1, GABRA5, ANKMY1, APOL4, C1orf116, YRDC, SLC24A4, TMTC1, MAGEB10, TSPAN1, ANKRD33B, GPR155, ZNF507, NUP214, TUSC1, ZNF391, DEFB105A, SLC2A9, PINX1, EFCAB14, SON, NUCB1, BLTP3B, WT1, SLC25A25, HOXB8, FCGR3B, IL2RA, TBC1D30, NPTX2, DUSP4, CNOT6L, ZNF426, CDH8, KLHL11, BRCC3, TOP2B, CRTC1, NFIC, FMNL2, CMKLR1, VIPR1, CHRM2, KDM5A, MYPN, PHF1, PYCARD, RUNDC1, NIPAL2, KCNJ4, NRIP1, ICMT, C1QTNF3, PAK4, SPAG16, FZD1, B3GNT2, SEH1L, BUD23, BORCS5, MTHFD1, SKA2, C6, GET4, LRRC3C, DNAAF2, SLC30A7, NCOA3, WNT4, HIPK3, XPNPEP3, STK26, RUNX1T1, KIFC1, TCF12, TBC1D5, TMBIM6, CES4A, PRXL2A, LRSAM1, MAPK14, C2orf15, TRPM3, NRIP3, TBL1XR1, SPAG9, ZNF445, VDR, GJD3, UBN1, WIPF2, CEP89, OLAH, ACTB

Column: 12967_2022_3595_MOESM5_ESM.xlsx-Sheet1-ID
Caption: by hsa_circ_0089761 and hsa_circ_0089763 [40]. According to the filter criteria (a. Score cutoff > 1**5**)  Additional file 5: Supplementary Table. 2 The 1343 mRNAs Targeted by 7 exosomal miRNAs in miRNet Database
Genes (1327): FASLG, NDUFV3, THBS1, HOXD9, ZNF195, PAFAH1B1, KRAS, PTPN12, ATP2B3, RBM27, ENPP5, RMND5A, AHCY, RUSC2, PEA15, PSG4, H1-0, MTF1, ESR2, KLHL21, SIGLEC14, FHL2, ARL6IP1, G6PC1, PDPK1, MOCOS, SEC61A2, HYCC2, CCR5, YAE1, PTGS1, BAK1, YTHDF3, ZNF324B, LFNG, PRKX, PTPRE, ADM, NDUFAF7, PXDC1, KCNN3, ZNF649, EHD3, EIF1AX, FADS1, TNS1, FXN, EMC10, F2RL1, DPP9, TGOLN2, PPIG, SKA2, VHL, KPNB1, PLA2G2C, UTP4, RBM23, TFRC, PTGIS, KPNA1, SLCO1B3, YWHAH, KHDC4, EXOC5, MMP2, ELP2, TRAPPC3L, EIF4A1, KIFC3, TDRD1, ABCC5, NKAPD1, TCF12, ONECUT1, IPO9, ERGIC1, KLF2, CDC14B, DUSP2, RABGEF1, STX1B, SRSF10, WASL, MIS18A, PHF19, PRKCD, RPL7L1, HSP90AA1, ZNF225, STK40, SCUBE3, SMAD4, ZNF207, PLXNA2, ST3GAL6, TMEM109, POTED, MYLK3, ANKRD40, PSME3, PABPN1, MRPL51, ITGB1, CDC5L, CD55, APP, PHAF1, PYGO2, MPRIP, KDM6B, BTG1, MYO1F, MIEF2, PIGO, SREK1, NEXMIF, TXLNB, PPIC, RPTN, PLCG1, TSC22D2, ANKRD18A, ATCAY, ADAMTS1, ASS1, GSN, CRTC1, DDI2, SHB, CEPT1, HINFP, PTP4A1, THRB, LMNB1, CD226, CERT1, IL1RAPL1, YIPF6, PPP4R2, RAD18, CDK16, ARGLU1, SNRPB, RBM48, MACROD2, RAB8A, TLN1, CANT1, MED18, STAT3, CEP70, LY6K, POTEM, CDK6, ZNF136, UBE2A, CNOT6L, HOXA10, SACK1F, KLF7, MOB1B, RPS6KA3, ARL6IP6, H3-3A, ERCC1, MEX3A, F2, GNG12, ZDHHC22, SMIM18, SRARP, MTHFD1, POLL, GSR, UGT2B28, ELOVL5, PPM1K, KLHL5, MYO5A, EXOC7, ZNF460, DVL3, OTUD4, CDC42EP4, TMEM151B, PTPRC, DOK6, PLCXD3, STX12, TNFSF14, GPRASP1, RREB1, DHTKD1, TMOD3, TGFB2, MCTS1, MDN1, ZBTB8B, KSR2, SMAD6, PMAIP1, ZNFX1, VPREB1, NKX3-2, IGDCC3, ZNF281, ZNF48, IPO11, MICB, LRCH3, UEVLD, RCOR1, METTL21A, SCRN1, MCUR1, FRS2, IL12B, LAMA4, QSOX1, FPR1, KCNK5, MAPKBP1, TAF7, MTF2, ARID3A, ARHGEF26, TNRC6C, ENSA, GOSR1, POU5F1, YWHAZ, CLCN6, KLF3, HUNK, ZHX1, GCC1, NUFIP2, TNK2, QSOX2, VEGFA, PPM1F, ZRANB1, G3BP2, DEGS1, NPEPPS, ATG7, SLC22A6, RPL24, PARD6B, ZNF703, NPHP1, TECPR2, STYK1, RAB31, EIF2B2, ZNF512B, HOOK3, WAC, KIAA1549, ABCF3, LAIR1, ARPC1B, ZNF626, WT1, CMTM6, MAT1A, MAML3, LSAMP, HINT1, SRP14, SRSF7, IFFO2, FBXO31, LENG9, SLAMF1, SLC16A1, KIAA1143, NAV1, MRE11, WNT4, KIFC1, SETD1A, KDELR1, PTPRF, EIF2B5, HBEGF, TEAD1, MED4, PRKAR2A, DNAJC10, CADPS2, PPIL3, RPL13A, FEM1C, TAF8, MYO10, RRAS2, PYCR1, TMEM170B, FOXJ3, MECP2, HOXA9, FAAP24, KCNIP3, ZC2HC1C, ZNF354B, AIPL1, MACC1, ARPP19, CACNG8, NR3C1, GARIN1A, SKIL, SPOP, ZMAT3, PDE12, RSF1, CALCOCO2, ITPA, TNFAIP3, COPS7B, SPART, CSE1L, BMPR1A, FMNL2, SGK3, KCTD10, SNAI2, BACH1, TNFRSF13C, PDLIM3, TIGIT, CACNB2, TMEM127, KLHL9, TP53, IFT38, NRAS, HNRNPC, ANKMY1, CACNB1, TOR1B, RPS27, TRUB1, NPLOC4, QKI, VAV3, GSTCD, GLUL, FAM13B, PPP1R3G, ZFP64, RPL10A, JUN, DMTF1, CCND2, RAB1A, STK4, SZT2, PYCR3, NUP35, TIMM10, WDR3, ZNF200, PANK1, MKX, PHF20, DVL1, NFYA, LUZP1, DCTN5, DENND5B, IFNAR1, POLDIP3, CAMK4, MED28, CACNA1A, SORBS3, MAF, SMARCAD1, STON2, VASP, SLC35A2, TMEM245, CYP2A7, RUNX1T1, STC1, SMC2, RAB10, SPIN3, RBM33, EPHA4, SUGT1, LIMA1, GPRC5A, PFKFB3, PRKAG1, NUP42, HEYL, INKA2, IL5RA, PIN1, SMAD2, PPP1R3D, KDM3B, PAFAH1B2, RANGAP1, NPM1, DPYSL2, YWHAG, IBA57, CAVIN1, HNRNPK, RDH11, POLR3D, FAM229B, SIX1, RANBP2, FAM221B, CD2AP, ACKR5, PHLDA3, PDLIM5, CAPN6, NPRL3, ANAPC1, LCOR, CBY1, CNOT6, SYT5, OBI1, HOXD4, PRKAB1, BBS5, CYP2B6, BIRC5, LMNB2, BHLHE40, ADD1, HMGN3, SH2B3, OPTN, SND1, TFDP2, FBLIM1, ILF3, EGLN1, PIP5K1C, LIPG, TNS3, KRI1, SLC4A1, PAX5, KLHL20, ATF6B, CCDC90B, SIX3, TMTC1, INO80D, CDK2, SH3PXD2A, CAV1, INTS7, RSRC2, CTU1, KPNA6, RPS6KA5, FOXK2, POP4, MYOCD, DHCR24, PSMC2, DPYSL5, NSL1, SAMHD1, SLC33A1, PIGR, U2AF2, TEF, PIK3C2B, PKN2, AIFM2, OSBPL1A, ZSCAN16, GIPC1, BCAS4, MON1B, UBE4B, BBS9, KCNB1, CD82, OSTM1, SPTA1, CABLES1, COL5A3, AGO3, MCTP1, RGS5, ZNF385A, ELK4, RECK, RIPOR2, CRY2, PURB, TUBAL3, TAL2, LTB4R2, TTF2, RAB14, CYB5A, NRIP3, CAMSAP1, MED21, ATG9A, VAT1, PCNT, POLR3F, TBL1XR1, MAPK14, SPIC, KLHL25, LDLR, KAT6A, FANCD2, RSBN1, PHF1, GABRB1, GORASP1, SLC25A17, APOB, STAMBPL1, NUDT9, SLC39A1, RFC5, HNRNPA2B1, RSL1D1, DYNC1LI1, U2SURP, GAPVD1, ARRB1, ARF1, SIT1, KCNK12, CMBL, KPNA2, LARP1, HSPA4L, HNRNPL, EPM2AIP1, TERT, CDC42EP1, APBA1, LRSAM1, EBF1, TARDBP, SLAIN2, TNFRSF21, NUDT3, TARBP2, CD2BP2, FXR1, RPF2, CA12, TBX2, STK11, PLEKHM2, SNAPC3, TRPV2, GNPTAB, GTPBP4, MAVS, H2BC5, IFTAP, FBXL19, CISD1, A1CF, SEMA4D, SMYD1, GABRA4, KANSL1, CAMK2G, STS, MEAF6, FAM204A, NNT, MARVELD1, OCIAD2, FGF2, SREBF1, NUDT21, ZNF638, LRRC47, GATAD2B, TRUB2, POF1B, TLCD2, EZH2, RNF39, SLC40A1, FCMR, FNBP1L, AK2, DSN1, BARD1, HOMER2, SYNJ2BP, UFD1, SEMA6B, MOB4, CREB1, E2F3, BCL2L11, CLDN1, FOXH1, NKTR, MORF4L1, UBE2K, MRPS30, ATP2B1, LONRF2, FANCA, JAZF1, SAMD4A, SOD2, NEDD9, NUDT5, ZDHHC5, AP1G1, CCP110, HSD17B12, PCGF3, GABRA1, IRF2BP2, RBM41, BTG2, TOB2, KIAA0232, BRCC3, XPNPEP3, C2orf15, RAP2B, UBD, BCL2L2-PABPN1, FBXW7, EGLN3, SH2D5, ZBTB16, ZNF831, RRM2, RAB11FIP2, CELF2, FGFR1OP2, IGF2, TRAF1, HRK, HMGA2, CENPN, MRTFB, SRCAP, NIPAL2, PALM2AKAP2, PRY2, ZNF525, GPC4, ORMDL3, KLHL15, TET3, NUP50, CYLD, VEZF1, PDE4DIP, CDCA4, PROX1, TRIM27, LMAN1, ABL2, GEM, PHF7, H2AC12, SS18, ZNF454, ZNF431, SNX2, DNPEP, WASF2, CALHM5, TENM3, SIK1, FRMD6, RSPO1, PRXL2A, SNX9, MRPL37, ACTB, AHCYL2, PLK1, FOXK1, ERBB3, MRM3, TRIOBP, ZNF669, STX4, TNFRSF10D, ZFP69B, PIK3C2A, ZCCHC24, XIAP, HIC2, ABCG8, NRF1, LRFN1, NARS1, SLC26A9, HERC5, KMT2D, PIP4K2B, PEBP1, ZNRF3, FBRS, PRNP, HOXB6, C1orf116, ZBTB7A, TSKU, NSFL1C, GFPT1, PAK3, EXTL3, VDR, RNF128, RPS9, VPS37A, RGP1, AMOTL2, GRID1, SRM, TOMM20, JMJD1C, PBRM1, MFN2, LZTFL1, MBNL1, MDM4, API5, GTF2A1, NFIC, SRF, TMOD2, TIMM8A, HOXB3, CBX6, RAB11FIP5, ALDH1A2, RALGAPA1, PSMB2, POTEG, ENOX1, IDE, CXCL5, NEBL, PRKRIP1, WDR45B, TIMM50, NOLC1, ZNF148, RBX1, WEE1, ICOSLG, QPRT, EDN1, ALDH4A1, SLC31A1, KBTBD7, GFRA1, DKK3, CXCR2, AGMAT, PLEKHA2, MBD2, PATZ1, KLHL7, PHF8, MDFI, NUP98, RGS6, TBL2, DDR2, CSNK1G2, THBS2, CFL2, NUDT16, SRRM4, CELSR3, IGF2BP1, IL36R, BRIX1, CAMK2N1, MDM2, NTMT1, RAB13, GCDH, MRPS15, CCNG1, BTLA, GRIN2B, CREBBP, NCOA3, PI4K2B, MORF4L2, ARID1A, ELK1, CELF4, EIF2A, SLC2A1, CXXC5, TNPO2, ZNF426, TAOK1, DUSP4, TMEM119, IP6K2, C8A, TMBIM6, PCGF6, GABPB2, SON, PRRC2B, CRKL, SERPINC1, GPR55, SPAG9, RPL35, AGO2, RUNDC1, SPRING1, PPP1R3E, HIPK1, CNNM3, ZNF445, DDIT4, SP1, RPRD2, GPC5, NDNF, POFUT1, HMGN2, LIPC, MAK16, HTR7, WDR37, BRD7, ABI2, NFYB, CEP57, RORA, UBAP2L, PTMA, SORD, MED24, HMGA1, IL2RA, CPSF6, OLA1, IP6K1, ERN1, WBP11, NUP214, OSBPL10, CDKN1A, AMER3, RETSAT, ITGAL, TRAF7, PTCD1, DCAF7, WIPI2, PGAP4, ANKRD11, HS3ST1, TOP2B, MYPN, RUSF1, PDRG1, DPY19L1, EEF2, CLN8, MRO, HAS2, CBL, TAX1BP1, BCL11B, HMBOX1, TRIM66, SMARCC2, DHX33, RND2, IDS, ADARB2, FAM20B, TRIM33, CLTC, SLC2A9, APOA5, ABHD2, PRY, CD84, TMED3, IL5, ZNF607, HLA-DOB, SPATA2, PINX1, FBXL18, ASB3, HUWE1, GATA6, QTMAN, ACTN2, TRIP11, RESF1, CD59, SRCIN1, MAP3K5, HIVEP3, PRRC1, ARHGAP9, LIF, RNF115, PHF12, SH3BP5L, TXNRD3, ANGPTL7, GNAZ, ZNF101, TERF2, FBXO21, SLC30A1, GATAD2A, RNF150, PTPN14, SRSF2, SLC5A12, MAP4K5, MTG1, LIN54, IPO7, MSL1, RABIF, HIF1AN, CHD4, KBTBD6, SKP1, ATP5F1A, ZSWIM9, NEGR1, KDM5A, FGF1, SEMA3E, DAAM1, HYPK, CNNM4, DDX3X, ESM1, HOXA13, SGO1, ZBTB21, DDX6, MAPK8IP3, MRPL34, NFATC3, UBE2D4, ELAVL3, PACS2, CAPN7, CDH8, SMIM12, RAB5IF, NHLRC2, EIF2S3, PTAFR, RNF146, LRRC3C, CD200, BNIP3L, TRIB1, PTPRG, METTL1, ASAP2, MYC, HLCS, CCDC149, PSAT1, PPARGC1A, TXLNG, VCAM1, PPP6R1, HNRNPA3, EID1, SH3RF2, TLR6, CELF1, TM4SF5, USP3, SURF6, NOTCH2, ENAH, MITF, FER, EAF1, SMURF2, SPRED2, RAI1, PTP4A2, SVOP, THOC2, NSD1, ZNF483, NTRK3, TMEM97, STRN, MAZ, MCU, FRK, HCFC2, UBXN11, ZYG11B, RAD51, STK38, NAA15, TPD52L3, VIPR1, FABP7, TRIM39, C3orf62, BUD23, GTF3C4, PPM1A, FZD9, SAE1, SOX4, MRPS27, MAT2A, SERINC3, TRAF3, PPP1R12C, UBN1, KLF9, SHANK2, ZNF212, H3-3B, RAB43, SPA17, OTUB2, MAPK1, PHB2, DSTYK, BACE2, DYNC1I2, ASB16, NSUN4, PFKM, FSTL1, STAG2, METTL16, OIP5, SLC35B1, PPIP5K2, GABPB1, STOML1, TXNIP, KCNJ6, NECAB3, DST, GPS1, RPS4X, DCAF8, HMGB1, MIA3, ARL4C, SH3TC2, RXRA, POLR1A, EFNB1, DDX21, DNAJB6, NRIP1, YTHDC1, CMKLR1, OTUD7A, SAR1A, RBBP6, BCL2L15, TMEM170A, HIPK3, P2RY2, YY1, BLMH, FYTTD1, ABHD15, PTPN11, TLNRD1, ATXN3, GAN, FSCN1, B3GNT2, RBPJ, PPP1CB, RAB11FIP1, VANGL2, SCD, EPDR1, TESK2, TRIM35, ZNF107, GBF1, TLE3, CHRM2, IFIT1, KANSL3, CCS, KIF21A, ARSL, TENM4, ST3GAL1, SNRNP35, PURA, SEC63, UNC13A, DOHH, MT1A, RACGAP1, PRRG4, ANKFY1, HDGF, NRBF2, MAP3K2, PHF3, ETV3, PIP4K2C, LYRM7, TXK, RNF168, PTGR3, DNAAF2, GPRIN2, EIF5, CWC25, USF3, SOX5, TMEM45B, SP2, PDP2, MKLN1, ZMIZ2, CLOCK, TPD52L2, DUSP10, AP1S2, SPECC1, ENDOD1, GDNF, RHOB, EMX2, ARIH1, SNAP47, KCNJ12, GPAT4, MGST3, KRTAP4-9, ZMYM2, PAN2, POLR3G, MELK, ITGA5, TRAFD1, SZRD1, IKZF2, SMARCE1, LARP4B, CNNM2, EPHB1, AMDHD2, PYCARD, AAK1, SRP9, SELENON, GOLGA4, SURF4, STEAP4, RBMS2, ACSL6, ENTHD1, MCL1, PRKCB, POU2F1, ZNF780A, LMX1B, GTPBP3, PHLPP1, JMY, SMAD3, TGIF2, NRGN, ATL3, TMX3, MTA3, FDFT1, REL, PRDM4, ORMDL2, BUB1, PJA2, TFIP11, FLNB, SLC1A1, ARF6, RRAD, TMED10, MLF2, FAHD1, DUSP22, MAP3K9, PDCL, CSNK2A1, NPTX2, CDK9, NONO, C6, CCDC93, ZDHHC7, RAD50, KLK2, TM4SF1, APBB3, XKR4, SLC5A2, SLC44A1, ZSCAN29, VPS52, TTC4, ANTXR2, MTAP, SIK2, MID1, MAFK, ULK2, IFRD2, PSMB5, C3orf18, PLCG2, ST6GALNAC3, RNF19B, NPAS3, NUCB1, DDX19A, RAP2A, MKNK2, YTHDF1, RPS27A, BCL10, MEF2D, JAKMIP2, TCF7L2, INTS3, RPS6, NCS1, CREBRF, IER3IP1, PGD, YRDC, CNKSR2, RPL18A, ASCC1, RUNX1, UBA6, TFAP2A, PTCD3, STC2, CCR2, PELI3, DNAJA1, CORO7, PEX3, SNAP29, WIPF2, MSH3, XRCC2, NT5DC3, MCFD2, RABGAP1L, PRMT7, TOR1AIP1, GABRB3, SLC1A5, URM1, SRSF1, SIGLEC10, TGFBR3, CEP89, PER1, TMA16, SUSD1, ZSWIM1, KIF3A, MVB12B, UCHL5, CLIC5, SEC14L6, SART3, BTK, AGTRAP, JPH3, ZBED1, GAB2, C6orf89, ZNF785, SRSF3, BCORL1, TXNL4A, WDR5, RABGAP1, GJB1, PLXNA3, ERBB2, GET4, PAK4

Column: 12967_2022_3595_MOESM7_ESM.xlsx-Sheet1-ID
Caption: a well-known database of exosomal proteins, RNA and lipids in miRNet, we screened out **7**  Additional file 7: Supplementary Table. 4 The 419 mRNAs Regulated by mecciRNA-miRNA Network in Hepatocytes
Genes (415): CMBL, KRTAP4-9, HOXA13, DSN1, ZNF607, NONO, RGS5, PHLPP1, ASB16, ABCG8, ANTXR2, NNT, IDE, RPS6, HMGA2, SOX4, TRIM35, CREB1, IGF2, HEYL, TRIB1, DDIT4, ARRB1, STAT3, HNRNPA2B1, EMX2, RPS6KA3, TERF2, ATG9A, SREK1, AHCY, IFT38, SAMHD1, ZSWIM1, PAFAH1B2, MPRIP, DKK3, FANCA, FBXW7, HIPK1, AIFM2, FPR1, MRPS27, RAB1A, PAN2, CACNA1A, MLF2, FGF2, RSF1, ABHD2, CAPN7, TTF2, MACC1, PLK1, STOML1, POLR3G, CADPS2, CDC42EP1, RAB5IF, SRRM4, CYP2A7, DST, HUWE1, EXTL3, RPL24, WDR37, DCAF7, HINT1, LZTFL1, CBX6, MBD2, MIS18A, GLUL, EEF2, UBE2D4, ZBED1, AK2, PRKAR2A, TCF7L2, ABI2, UBE2K, SKA2, TAF8, PEA15, LMNB1, CYP2B6, ABCC5, ZNF426, RAD50, VIPR1, PSG4, DHCR24, PDPK1, WASL, RAD51, CSNK2A1, TAL2, STX4, TP53, PTCD3, ESR2, NUP214, MAP3K5, TMOD2, HYPK, ADD1, MTG1, MKNK2, BCL11B, MYO1F, ELK4, ACTN2, BRIX1, TNK2, MITF, CREBRF, PTPN14, HOOK3, BAK1, FLNB, ZNF638, RBX1, ST6GALNAC3, MED21, U2SURP, YY1, SS18, FOXK2, NUCB1, RAB11FIP2, DUSP4, ABL2, MDN1, CCR5, CCDC93, IL1RAPL1, GAPVD1, MYC, KPNA6, NRF1, BBS9, MCL1, CCR2, ZNF281, BBS5, SAR1A, SP1, PLCG2, RABIF, BCL2L2-PABPN1, PFKM, TNS1, ALDH1A2, TEF, BIRC5, RAB14, HAS2, CEP57, TNFSF14, FAM204A, MRE11, ERBB3, PPP1R12C, CLTC, EMC10, SMYD1, RALGAPA1, BLMH, IL5, UCHL5, MTA3, RPS4X, TXNIP, MYOCD, KCNIP3, MYO5A, IDS, SKIL, GFPT1, HSPA4L, NOTCH2, ANKRD40, AGMAT, PPP1CB, MACROD2, RABGAP1L, IP6K1, POLR3F, RPS9, XIAP, VHL, RUSC2, CEP70, PSMB5, RAD18, DENND5B, PLCXD3, TOMM20, DDI2, HMGA1, IL2RA, PAK4, WAC, PTGIS, RUNX1, SH2B3, RORA, NTMT1, SNX9, TARDBP, PTP4A2, EZH2, HERC5, PTPRG, NFYB, MDFI, LARP1, ZNF385A, NOLC1, PHB2, NPRL3, CDCA4, KIF3A, ABHD15, GATAD2A, RAB8A, RPS6KA5, TFAP2A, CXCL5, MOB1B, TPD52L3, EXOC5, FBRS, PDLIM3, MRPS15, TIMM50, POU2F1, DOK6, THBS1, MELK, TM4SF5, KLF2, PJA2, WEE1, NPM1, ITGB1, MED4, ANKFY1, CD200, PRDM4, EPHB1, HDGF, CDKN1A, FRMD6, MDM4, ARID1A, NSFL1C, GBF1, POLR1A, GPRC5A, VANGL2, TNFRSF13C, YWHAG, SCD, TSKU, ACTB, AAK1, MTF2, PIGR, EAF1, STX12, GNG12, RAB13, PBRM1, PCGF3, RSL1D1, TXK, COL5A3, HOMER2, TGFB2, MAP3K9, FBXO31, TRAF3, GOSR1, NUDT5, TPD52L2, HMGB1, SIX3, DNAJB6, JPH3, MTAP, SRCAP, PHF19, IL5RA, UNC13A, SRSF10, DVL3, NR3C1, SPAG9, ATP2B1, FBXL18, MAPK8IP3, ZNF431, TRIM33, KRAS, DEGS1, SMAD3, PINX1, PIK3C2A, PRKAB1, CBL, MAP3K2, SUGT1, FBLIM1, GTPBP4, TXLNB, SPTA1, CYB5A, INTS3, IPO11, MEAF6, TNFRSF21, GPS1, PABPN1, PHLDA3, PI4K2B, F2RL1, EXOC7, CNNM4, ZNF207, FYTTD1, HINFP, GTF3C4, CDC14B, MAFK, TMED10, F2, FASLG, FANCD2, VDR, MAF, HNRNPC, PRRG4, MYLK3, PRKCB, WT1, IFNAR1, KDM5A, LIPG, KANSL1, NPHP1, ZNF148, TLNRD1, HNRNPA3, H3-3B, CRKL, PPARGC1A, SPOP, CSE1L, NARS1, REL, STAMBPL1, ETV3, NUDT3, TMOD3, SMAD2, MKLN1, HBEGF, MAPK14, TAOK1, KLHL5, GAB2, NEDD9, ST3GAL1, KPNA2, TCF12, ANAPC1, CD2BP2, POU5F1, MSH3, OPTN, NUP42, MCTS1, SNX2, ARL6IP1, NSD1, SMURF2, TNFAIP3, IFIT1, RRAD, INTS7, SRSF2, CCND2, U2AF2, HIF1AN, SON, SORBS3, TGIF2, SURF4, PYCARD, STK4, PURB, AGO3, QSOX2, TOP2B, CD55, GATAD2B, CACNG8, POFUT1, METTL1, FER, PALM2AKAP2, KLHL9, HLCS, PSMB2
